Gene lists read by software from the paper's tables and supplementary files (Rummagene). Names were converted to human gene symbols, whatever the organism studied; row order is not kept.

Genes (1084): AAMP, ABCC1, ABCC3, ABCG2, ABR, ACE, ACIN1, ACLY, ACOX1, ACP3, ACSL1, ACTB, ACTBL2, ACTG1, ACTL6A, ACTN1, ACTN4, ADA, ADA2, ADAM10, ADAM15, ADAM17, ADAM8, ADAP1, ADCY7, ADD1, ADD3, ADGRE3, ADI1, ADNP, ADRM1, ADSS2, AFDN, AGPAT3, AGTRAP, AHNAK, AHNAK2, AIFM2, AIMP1, AK1, AKAP10, AKAP12, AKAP5, AKR1A1, AKR1B1, AKT1, AKT2, ALDH3B1, ALDOA, ALOX15, ALOX15B, ALOX5, ANKRD13A, ANO10, ANO6, ANPEP, ANTXR2, ANXA1, ANXA13, ANXA3, ANXA4, ANXA7, AP2A1, AP2A2, AP2B1, AP2M1, AP2S1, APBB1IP, APH1B, APLP2, APOB, APOBR, APOC3, APOE, APOO, APP, ARAP1, ARAP3, ARF5, ARF6, ARFGAP2, ARFIP2, ARHGAP1, ARHGAP10, ARHGAP17, ARHGEF1, ARID2, ARPC2, ARRB1, ARRDC1, ARSA, ASAP1, ASPH, ASPSCR1, ATP11A, ATP1A1, ATP1B1, ATP1B3, ATP2B1, ATP2B3, ATP2B4, ATP5F1A, ATP5F1B, ATP5PO, ATP6AP2, ATP6V0A1, ATP6V0A2, ATP6V1A, ATP6V1B2, ATP6V1C1, ATP6V1H, ATP7A, ATP8A1, ATP9B, ATXN10, B2M, BAG3, BAIAP2, BASP1, BCAR1, BCL10, BICD2, BLOC1S1, BLVRB, BPI, BSG, BST1, BST2, BTK, BTN3A2, BTN3A3, C1QBP, C2CD5, C3, C5AR1, C9orf72, CA2, CAD, CALR, CAMK2D, CAP1, CAPN1, CAPN2, CAPNS1, CARD9, CASP3, CAT, CBL, CBLB, CBR3, CCDC124, CCDC88A, CCL22, CCL24, CCRL2, CCT3, CD101, CD109, CD14, CD163, CD180, CD1B, CD1C, CD209, CD274, CD2AP, CD300A, CD300LF, CD33, CD36, CD38, CD4, CD40, CD44, CD47, CD48, CD53, CD58, CD59, CD63, CD68, CD74, CD81, CD82, CD84, CD86, CD9, CD93, CD99, CD99L2, CDC42, CDC42BPB, CDC42SE2, CDC50A, CDH13, CDK13, CDK14, CDK17, CDV3, CES1, CFD, CFL1, CFL2, CHD1L, CHI3L1, CHID1, CHIT1, CHMP3, CHP1, CKAP4, CKLF, CLCN3, CLEC12A, CLEC5A, CLIC1, CLIC4, CLNS1A, CLTA, CLTB, CLTC, CLU, CMTM6, CNNM4, CNOT1, CNOT12, CNP, CNTN1, COG3, COL1A1, COL1A2, COL2A1, COL6A1, COL6A2, COL6A3, COMT, COPA, COPB1, CORO1A, CORO1B, CPM, CPNE1, CPNE3, CPNE6, CPNE8, CPQ, CR1, CRELD2, CRK, CRLF3, CROCC, CRTAP, CRYL1, CSDE1, CSF2RA, CSK, CST3, CSTA, CSTB, CTBS, CTNNA1, CTNNB1, CTNND1, CTSB, CTSC, CTSD, CTSG, CTSH, CTSK, CTSL, CTSS, CTSZ, CTTN, CUL4B, CUL5, CX3CR1, CYBA, CYBB, CYBRD1, CYTH1, CYTH4, DAB2, DAG1, DAGLB, DAPK1, DAPP1, DBN1, DBNL, DCUN1D3, DDB1, DDX23, DEF6, DENND4C, DGKA, DGKZ, DLG1, DMXL2, DNAJB4, DNAJC1, DNAJC5, DNM2, DOK3, DPP3, DPYSL3, DSP, DYNC1LI1, DYSF, ECM1, EEF2, EFEMP1, EFR3A, EHBP1L1, EHD1, EHD3, EHD4, EIF2A, EIF2B1, EIF5, ELMO1, ELOA, ENAH, ENG, ENO1, ENO2, ENO3, ENPP4, ENTPD1, EPB41, EPB41L1, EPB41L2, EPB41L3, EPN1, EPS15, EPS15L1, EPS8L2, ERAP1, ERBIN, ERLIN2, ESD, ESF1, ESYT1, ETNK1, EWSR1, EXOC1, EXOC2, EXOC4, EXOC6, EXOC7, EXOC8, EZR, F10, F11, F11R, FABP3, FAM120A, FAS, FASN, FAT3, FAU, FCAR, FCER1G, FCGR2A, FCGR2B, FCGR2C, FCGRT, FCHO1, FCHO2, FEN1, FGA, FGB, FGG, FGR, FHL1, FLAD1, FLCN, FLNA, FLNB, FLOT1, FLOT2, FLVCR2, FMNL1, FMOD, FN1, FNBP1, FPR1, FPR2, FUCA2, FYN, G3BP1, GAB2, GAPDH, GCA, GCC1, GGH, GLG1, GLIPR1, GNA11, GNA12, GNA13, GNA15, GNAI2, GNAI3, GNAQ, GNAS, GNB1, GNB2, GNB4, GNG10, GNG5, GNL1, GNL3, GOLM1, GOLPH3, GOPC, GOT2, GPC4, GPD1L, GPHN, GPI, GRB2, GRK2, GRK6, GRN, GSK3B, GSN, GSTP1, GYPC, HABP2, HCK, HDAC3, HDGF, HDLBP, HINT1, HLA-A, HLA-B, HLA-C, HLA-DPA1, HLA-DPB1, HLA-DRA, HLA-DRB1, HLA-E, HLA-F, HLA-G, HM13, HMGB1, HMGB2, HMGCS1, HMOX1, HMOX2, HOMER3, HSD17B10, HSD17B7, HSD17B8, HSP90AA1, HSP90B1, HSPA5, HSPA8, HSPB1, HSPD1, HVCN1, HYCC1, ICAM1, ICAM2, ICAM3, IDE, IFI30, IFNGR1, IGF2R, IGFBP2, IK, IL16, IL18, IL1RAP, IL1RN, IL2RG, ILK, INPP5K, INPPL1, IPCEF1, IQGAP1, IRAK1, IRAK4, IRF2BPL, ITCH, ITGA2B, ITGA4, ITGA5, ITGA6, ITGAL, ITGAM, ITGAV, ITGAX, ITGB1, ITGB2, ITGB3, ITGB5, ITGB6, ITGB7, ITM2B, ITPR2, ITPRID2, ITPRIP, ITSN1, JAML, JMJD6, KARS1, KATNB1, KCNAB2, KCNN4, KDSR, KIF13B, KRAS, LAIR1, LAMP1, LAMP2, LAMTOR1, LANCL2, LAT2, LCP1, LECT2, LGALS1, LGALS3, LGALS3BP, LGALS8, LIG4, LILRA3, LILRB1, LIMA1, LIMS1, LMAN2, LMBRD1, LNPEP, LPL, LPP, LPXN, LRBA, LRP1, LRPAP1, LRRC8A, LRRC8C, LRRFIP1, LRRK2, LSP1, LSR, LTB4R, LTF, LYN, LYZ, MACF1, MADD, MAGED2, MAGT1, MALT1, MANF, MAP2K1, MAP3K11, MAP4, MAP4K5, MAP7, MARCKS, MARCKSL1, MARK2, MARK3, MBP, MCMBP, MCOLN1, MCTS1, MDH1, MDH2, MECP2, MESD, METAP2, MGAM, MGLL, MGST2, MIB1, MICAL3, MICALL2, MIF, MLKL, MME, MMP14, MMP7, MMP8, MMP9, MOV10, MPHOSPH8, MPO, MRAS, MRC1, MRPL18, MRPL42, MSH6, MSMO1, MSN, MSR1, MTCL2, MTHFD2, MTM1, MTMR1, MTMR3, MYADM, MYD88, MYDGF, MYH9, MYO1B, MYO1C, MYO1G, MYO6, MYOF, NAE1, NAMPT, NAXE, NCAM1, NCK1, NCOA5, NCS1, NCSTN, NDRG1, NECAP1, NECAP2, NECTIN2, NEDD1, NENF, NEU1, NF2, NFAM1, NFX1, NHERF1, NIBAN1, NIBAN2, NISCH, NLN, NMT1, NOTCH2, NPC1L1, NRAS, NRP1, NRP2, NSF, NSFL1C, NUBP1, NUCB1, NUMB, NUP35, NVL, OAS3, OCRL, OGN, OGT, OLFM4, ORM1, OSBPL3, OSCAR, P2RX4, P4HB, PAFAH1B2, PAG1, PAK1, PAK1IP1, PAK2, PALLD, PANX1, PARK7, PARP14, PARVB, PARVG, PCDH8, PCYOX1, PDCD10, PDIA6, PDS5A, PECAM1, PGM5, PHB1, PHKA2, PHKB, PHLDA3, PI4KA, PICALM, PIEZO1, PIGU, PIK3AP1, PIK3C2A, PIK3C2G, PIK3CA, PIK3CD, PIK3CG, PIK3R1, PILRA, PIP4K2A, PIP4K2B, PKD2, PKM, PKN1, PLAUR, PLCD1, PLCG1, PLCG2, PLEC, PLEKHA2, PLEKHO1, PLIN2, PLP2, PLPP3, PLSCR1, PLTP, PLXNA1, PLXNC1, PLXND1, PMPCA, PNN, PODXL, PON2, POP1, POSTN, PPBP, PPFIBP1, PPFIBP2, PPIA, PPIP5K2, PPP1CA, PPP1R9B, PPP3CA, PPP3CB, PPP3R1, PPP4C, PPP6R3, PPT1, PRCP, PRDX1, PRDX4, PRDX5, PRDX6, PREX1, PRKACA, PRKACB, PRKAG2, PRKAR1A, PRKAR2A, PRKAR2B, PRKCA, PRKCB, PRKCD, PRMT1, PRNP, PRTN3, PSAP, PSD4, PSEN1, PSMA4, PTEN, PTGDS, PTK2B, PTP4A2, PTPN12, PTPN2, PTPRA, PTPRC, PTPRE, PTPRJ, PTPRO, PTX3, PVR, PXK, PXN, PYGL, QSOX1, RAB11A, RAB11FIP1, RAB11FIP4, RAB13, RAB14, RAB18, RAB22A, RAB23, RAB28, RAB29, RAB33A, RAB35, RAB38, RAB3A, RAB3D, RAB3GAP2, RAB43, RAB44, RAB4B, RAB5A, RAB5B, RAB5C, RAB6A, RAB8A, RAB8B, RAB9A, RAC2, RAF1, RALA, RALGAPA2, RAP1A, RAP1B, RAP2A, RAP2C, RAPH1, RASGRF1, RASGRP2, RASGRP4, RBMX, RBP4, RBSN, RDX, REPS1, RETN, RFTN1, RGS10, RGS14, RGS19, RHBDF2, RHEB, RHOA, RHOC, RHOF, RHOG, RHOQ, RHOT1, RHOT2, RIC8A, RILPL1, RIPK3, RNASE3, RNASET2, RNPEP, ROCK1, ROCK2, RP2, RPSA, RRAD, RRAS, RRP8, RTN3, RTN4, S100A11, S100A12, S100A13, S100A4, S100A8, S100A9, S1PR2, SAMHD1, SCARB1, SCARF1, SCFD1, SCRIB, SDC2, SDCBP, SDF2, SDF4, SELENOK, SELENOS, SELPLG, SEMA7A, SEPHS1, SERBP1, SERINC1, SERPINA1, SERPINA3, SERPINB1, SERPINB10, SERPINB2, SERPINB6, SERPINB8, SERPINB9, SERPINC1, SERPINH1, SFN, SH2B2, SH3BGRL, SH3GL1, SH3KBP1, SHC1, SIAE, SIGLEC10, SIL1, SIPA1, SIRPA, SIRPB1, SIRT2, SKAP2, SLC11A1, SLC12A6, SLC12A7, SLC12A9, SLC16A1, SLC16A10, SLC16A3, SLC17A5, SLC1A3, SLC1A4, SLC1A5, SLC20A1, SLC20A2, SLC26A11, SLC26A6, SLC27A1, SLC27A4, SLC28A3, SLC29A1, SLC2A5, SLC2A6, SLC30A1, SLC31A1, SLC36A1, SLC38A2, SLC3A2, SLC44A1, SLC44A2, SLC4A1AP, SLC4A2, SLC4A7, SLC5A3, SLC67A1, SLC6A12, SLC6A6, SLC7A5, SLC7A7, SLC7A8, SLC8A1, SLC9A1, SLC9A6, SLCO2B1, SLMAP, SMAD2, SMAP1, SMARCA4, SNAP23, SNAP29, SNCA, SNF8, SNTB1, SNX4, SNX9, SOD1, SORBS1, SORD, SORL1, SORT1, SP3, SPARC, SPART, SPG11, SPINT1, SPIRE1, SPN, SPP1, SPTBN1, SRA1, SRC, SRGAP2, SRP72, SRPK1, ST14, STAB1, STAG2, STAMBP, STAT2, STAT3, STAU1, STEAP4, STIM1, STIM2, STING1, STK10, STOM, STRAP, STRN3, STUB1, STX11, STX2, STX3, STX4, STX6, STX7, STXBP1, STXBP2, STXBP3, SUCLG1, SUCLG2, SVIL, SWAP70, SYK, SYMPK, TAB2, TACSTD2, TAOK3, TAPBPL, TAX1BP3, TBC1D10A, TBC1D10B, TBC1D10C, TCIRG1, TES, TESC, TF, TFRC, TGFB1, TGFBI, TGFBR1, TGOLN2, THBS1, THBS4, THEM4, TIMP2, TIMP3, TJAP1, TJP2, TLE3, TLN1, TLN2, TLR2, TMED1, TMED10, TNFAIP2, TNFRSF10A, TNFRSF1B, TNS3, TPCN1, TPCN2, TPI1, TPT1, TREM2, TRIM4, TRIP6, TRPV2, TSC1, TSG101, TSPAN14, TST, TTYH2, TTYH3, TYROBP, UAP1L1, UBE2A, UBL3, UBQLN1, UBQLN2, UBR2, USP14, USP4, UTRN, UTS2, VAMP2, VAMP5, VAMP7, VAMP8, VAPA, VASP, VAV1, VAV2, VCAM1, VCAN, VCL, VDAC1, VIM, VMP1, VNN1, VNN2, VPS28, VPS37B, VPS4A, VSTM1, WASHC2C, WNK1, XPC, XPO6, XRCC5, XRN1, YARS1, YIPF3, YIPF4, YWHAH, YWHAZ, ZDHHC20, ZDHHC5, ZNF185, ZNRF2, ZYX
Column: KONI_A_2300882_SM7883.xlsx-CAF-MDSC_vs_Monocyte-Unnamed_2
Caption: Supplementary Table 1 Proteome.xlsx  Click here for additional data file

Genes (1074): AAMP, ABCC1, ABCC3, ABCG2, ABR, ACE, ACIN1, ACLY, ACOX1, ACP3, ACSL1, ACTB, ACTBL2, ACTG1, ACTL6A, ACTN1, ACTN4, ADA, ADA2, ADAM10, ADAM15, ADAM17, ADAM8, ADAP1, ADCY7, ADD1, ADD2, ADD3, ADI1, ADNP, ADRM1, ADSS2, AFDN, AGPAT3, AGTRAP, AHNAK, AHNAK2, AIFM2, AIMP1, AK1, AKAP10, AKAP12, AKAP5, AKR1A1, AKR1B1, AKT1, AKT2, ALDH3B1, ALDOA, ALOX15, ALOX15B, ALOX5, ANKRD13A, ANO10, ANO6, ANPEP, ANTXR2, ANXA1, ANXA13, ANXA3, ANXA4, ANXA7, AP2A1, AP2A2, AP2B1, AP2M1, AP2S1, APBB1IP, APH1B, APLP2, APOB, APOBR, APOC3, APOE, APOO, APP, ARAP1, ARAP3, ARF5, ARF6, ARFGAP2, ARFIP2, ARHGAP1, ARHGAP10, ARHGAP17, ARHGEF1, ARID2, ARPC2, ARRB1, ARRDC1, ARSA, ASAP1, ASPH, ASPSCR1, ATP11A, ATP1A1, ATP1B1, ATP1B3, ATP2B1, ATP2B3, ATP2B4, ATP5F1A, ATP5F1B, ATP5PO, ATP6AP2, ATP6V0A1, ATP6V0A2, ATP6V1A, ATP6V1B2, ATP6V1C1, ATP6V1H, ATP7A, ATP9B, ATXN10, B2M, BAG3, BAIAP2, BASP1, BCAR1, BCL10, BICD2, BLOC1S1, BLVRB, BSG, BST1, BST2, BTK, BTN3A2, BTN3A3, C1QBP, C1QC, C2CD5, C5AR1, C9orf72, CA2, CAD, CALR, CAMK2D, CAP1, CAPN1, CAPN2, CAPNS1, CARD9, CASP3, CAT, CBL, CBLB, CBR3, CCDC124, CCDC88A, CCL22, CCL24, CCRL2, CCT3, CD101, CD109, CD14, CD163, CD180, CD1B, CD1C, CD209, CD226, CD274, CD2AP, CD300A, CD300LF, CD33, CD36, CD38, CD4, CD40, CD44, CD47, CD48, CD53, CD58, CD59, CD63, CD68, CD74, CD81, CD82, CD83, CD84, CD86, CD9, CD99, CD99L2, CDC42, CDC42BPB, CDC42SE2, CDC50A, CDIPT, CDK13, CDK14, CDK17, CDV3, CES1, CFL1, CFL2, CHD1L, CHI3L1, CHID1, CHIT1, CHMP3, CHP1, CKAP4, CKLF, CLCN3, CLEC10A, CLEC4A, CLEC5A, CLIC1, CLIC4, CLNS1A, CLTA, CLTB, CLTC, CLU, CMTM6, CNNM4, CNOT1, CNOT12, CNP, COG3, COL1A1, COL2A1, COL6A1, COL6A2, COMT, COPA, COPB1, CORO1A, CORO1B, CPM, CPNE1, CPNE3, CPNE6, CPNE8, CPQ, CR1, CRELD2, CRK, CRLF3, CROCC, CRTAP, CRYL1, CSDE1, CSF2RA, CSK, CST3, CSTA, CSTB, CTBS, CTNNA1, CTNNB1, CTNND1, CTSB, CTSC, CTSD, CTSG, CTSH, CTSK, CTSL, CTSS, CTSZ, CTTN, CUL4B, CUL5, CXCR4, CYBA, CYBB, CYBRD1, CYTH1, CYTH4, DAB2, DAG1, DAGLB, DAPK1, DAPP1, DBN1, DBNL, DCUN1D3, DDB1, DDX23, DEF6, DENND4C, DGKA, DGKZ, DLG1, DMXL2, DNAJB4, DNAJC1, DNAJC5, DNM2, DOK3, DPP3, DPYSL3, DSP, DTNBP1, DYNC1LI1, DYSF, ECM1, EEF2, EFR3A, EHBP1L1, EHD1, EHD4, EIF2A, EIF2B1, EIF5, ELMO1, ELOA, ENAH, ENG, ENO1, ENO2, ENO3, ENPP4, ENTPD1, EPB41, EPB41L1, EPB41L2, EPB41L3, EPN1, EPS15, EPS15L1, EPS8L2, ERAP1, ERBIN, ERLIN2, ESD, ESF1, ESYT1, ETNK1, EWSR1, EXOC1, EXOC2, EXOC4, EXOC6, EXOC7, EXOC8, EZR, F10, F11R, FABP3, FAM120A, FAS, FASN, FAT3, FAU, FCAR, FCER1G, FCER2, FCGR2B, FCGR2C, FCGRT, FCHO1, FCHO2, FEN1, FGR, FHL1, FLAD1, FLCN, FLNA, FLNB, FLOT1, FLOT2, FLVCR2, FMNL1, FN1, FNBP1, FPR1, FUCA2, FYN, G3BP1, GAB2, GAPDH, GCA, GCC1, GGH, GGT5, GLG1, GLIPR1, GNA11, GNA12, GNA13, GNA15, GNAI2, GNAI3, GNAQ, GNAS, GNB1, GNB2, GNB4, GNG10, GNG5, GNL1, GNL3, GOLPH3, GOPC, GOT2, GPC4, GPD1L, GPHN, GPI, GRB2, GRK2, GRK6, GRN, GSK3B, GSN, GSTP1, GYPC, HCK, HDAC3, HDGF, HDLBP, HINT1, HLA-A, HLA-B, HLA-C, HLA-DPA1, HLA-DPB1, HLA-DRA, HLA-DRB1, HLA-DRB5, HLA-E, HLA-F, HLA-G, HM13, HMGB1, HMGB2, HMGCS1, HMOX1, HMOX2, HOMER2, HOMER3, HSD17B10, HSD17B7, HSD17B8, HSP90AA1, HSP90B1, HSPA5, HSPA8, HSPB1, HSPD1, HVCN1, HYCC1, ICAM1, ICAM3, ICOSLG, IDE, IFI30, IFNGR1, IGF2R, IGFBP2, IGFLR1, IK, IL16, IL18, IL1RAP, IL1RN, IL2RG, ILK, INPP5K, INPPL1, IQGAP1, IRAK1, IRAK4, IRF2BPL, ITCH, ITGA2B, ITGA4, ITGA5, ITGA6, ITGAL, ITGAM, ITGAV, ITGAX, ITGB1, ITGB2, ITGB3, ITGB5, ITGB6, ITGB7, ITM2B, ITPR2, ITPRID2, ITPRIP, ITSN1, JAML, JMJD6, KARS1, KATNB1, KCNAB2, KCNN4, KDSR, KIF13B, KRAS, LAIR1, LAMP1, LAMP2, LAMTOR1, LANCL2, LAT2, LCP1, LGALS1, LGALS3, LGALS3BP, LGALS8, LIG4, LILRA3, LILRB1, LIMA1, LIMS1, LMAN2, LMBRD1, LNPEP, LPL, LPP, LPXN, LRBA, LRP1, LRPAP1, LRRC8A, LRRC8C, LRRFIP1, LRRK2, LSP1, LSR, LTB4R, LTF, LYN, LYZ, MACF1, MADD, MAGED2, MAGT1, MALT1, MANF, MAP2K1, MAP3K11, MAP4, MAP4K5, MAP7, MARCKS, MARCKSL1, MARK2, MARK3, MBP, MCMBP, MCOLN1, MCTS1, MDH1, MDH2, MECP2, MESD, METAP2, MGAM, MGLL, MGST2, MIB1, MICAL3, MICALL2, MIF, MLKL, MME, MMP14, MMP7, MMP8, MMP9, MOV10, MPHOSPH8, MPO, MRAS, MRC1, MRPL18, MRPL42, MSH6, MSMO1, MSN, MSR1, MTCL2, MTHFD2, MTM1, MTMR1, MTMR3, MYADM, MYD88, MYDGF, MYH9, MYO1B, MYO1C, MYO1G, MYO6, MYOF, NAE1, NAMPT, NAXE, NCK1, NCOA5, NCS1, NCSTN, NDRG1, NECAP1, NECAP2, NECTIN2, NEDD1, NENF, NEU1, NF2, NFAM1, NFX1, NHERF1, NIBAN1, NIBAN2, NIPA1, NISCH, NLN, NMT1, NOTCH2, NPC1L1, NRAS, NRP1, NRP2, NSF, NSFL1C, NUBP1, NUCB1, NUMB, NUP35, NVL, OAS3, OCRL, OGT, ORM1, OSBPL3, OSCAR, P2RX4, P4HB, PAFAH1B2, PAG1, PAK1, PAK2, PALLD, PANX1, PARK7, PARP14, PARVB, PARVG, PCDH8, PCYOX1, PDCD10, PDCD1LG2, PDIA6, PDS5A, PECAM1, PGM5, PHB1, PHKA2, PHKB, PHLDA3, PI4KA, PICALM, PIEZO1, PIGU, PIK3AP1, PIK3C2A, PIK3C2G, PIK3CA, PIK3CD, PIK3CG, PIK3R1, PILRA, PIP4K2A, PIP4K2B, PKD2, PKM, PKN1, PLAU, PLAUR, PLCD1, PLCG2, PLEC, PLEKHA2, PLEKHO1, PLIN2, PLP2, PLPP3, PLSCR1, PLXNA1, PLXNC1, PLXND1, PMPCA, PNN, PODXL, PON2, POP1, POSTN, PPBP, PPFIBP1, PPFIBP2, PPIA, PPIL2, PPIP5K2, PPP1CA, PPP1R9B, PPP3CA, PPP3CB, PPP3R1, PPP4C, PPP6R3, PPT1, PRCP, PRDX1, PRDX4, PRDX5, PRDX6, PREX1, PRKACA, PRKACB, PRKAG2, PRKAR1A, PRKAR2A, PRKAR2B, PRKCA, PRKCB, PRKCD, PRMT1, PRNP, PRTN3, PSAP, PSD4, PSEN1, PSEN2, PSMA4, PTEN, PTGDS, PTK2B, PTP4A2, PTPN12, PTPN2, PTPRA, PTPRC, PTPRE, PTPRJ, PTPRO, PTX3, PVR, PXK, PXN, PYGL, QSOX1, RAB11A, RAB11FIP1, RAB11FIP4, RAB13, RAB14, RAB18, RAB22A, RAB23, RAB28, RAB29, RAB33A, RAB35, RAB38, RAB3A, RAB3D, RAB3GAP2, RAB43, RAB44, RAB4B, RAB5A, RAB5B, RAB5C, RAB6A, RAB8A, RAB8B, RAB9A, RABEPK, RAC2, RAF1, RALA, RALGAPA2, RAP1A, RAP1B, RAP2A, RAP2C, RAPGEF6, RAPH1, RASGRF1, RASGRP2, RBMX, RBP4, RBSN, RDX, REPS1, RETN, RFTN1, RGS10, RGS14, RGS19, RHBDF2, RHEB, RHOA, RHOC, RHOF, RHOG, RHOQ, RHOT1, RHOT2, RIC8A, RILPL1, RIPK3, RNASE3, RNASET2, RNPEP, ROCK1, ROCK2, RP2, RPSA, RRAD, RRAS, RRP8, RTN3, RTN4, S100A11, S100A13, S100A4, S100A8, S100A9, S1PR2, SAMHD1, SCARB1, SCARF1, SCFD1, SCRIB, SDC2, SDCBP, SDF2, SDF4, SELENOK, SELENOS, SELPLG, SEMA7A, SEPHS1, SERBP1, SERINC1, SERPINA1, SERPINA3, SERPINB1, SERPINB10, SERPINB2, SERPINB6, SERPINB8, SERPINB9, SERPINC1, SERPINH1, SFN, SH2B2, SH3BGRL, SH3GL1, SH3KBP1, SHC1, SIAE, SIGLEC1, SIGLEC10, SIL1, SIPA1, SIRPA, SIRPB1, SIRT2, SKAP2, SLC11A1, SLC12A6, SLC12A7, SLC12A9, SLC16A1, SLC16A10, SLC16A3, SLC17A5, SLC1A3, SLC1A4, SLC1A5, SLC20A1, SLC20A2, SLC26A11, SLC26A6, SLC27A1, SLC27A4, SLC28A3, SLC29A1, SLC2A5, SLC2A6, SLC30A1, SLC31A1, SLC36A1, SLC38A2, SLC39A1, SLC3A2, SLC44A1, SLC44A2, SLC4A1AP, SLC4A2, SLC4A7, SLC5A3, SLC67A1, SLC6A12, SLC6A6, SLC7A5, SLC7A7, SLC7A8, SLC8A1, SLC9A1, SLC9A6, SLCO2B1, SLMAP, SMAD2, SMAP1, SMARCA4, SNAP23, SNAP29, SNCA, SNF8, SNTB1, SNX4, SNX9, SOD1, SORBS1, SORD, SORL1, SORT1, SP3, SPARC, SPART, SPG11, SPINT1, SPIRE1, SPN, SPP1, SPTBN1, SRA1, SRC, SRGAP2, SRP72, SRPK1, ST14, STAG2, STAMBP, STAT2, STAT3, STAU1, STEAP4, STIM1, STIM2, STING1, STK10, STOM, STRAP, STRN3, STUB1, STX11, STX2, STX3, STX4, STX6, STX7, STXBP1, STXBP2, STXBP3, SUCLG1, SUCLG2, SVIL, SVIP, SWAP70, SYK, SYMPK, TAB2, TACSTD2, TAOK3, TAPBPL, TAX1BP3, TBC1D10A, TBC1D10B, TBC1D10C, TCIRG1, TES, TF, TFRC, TGFB1, TGFBI, TGFBR1, TGOLN2, THBS1, THBS4, THEM4, TIMP2, TIMP3, TJAP1, TJP2, TLE3, TLN1, TLN2, TLR1, TLR2, TMED1, TMED10, TNFAIP2, TNFRSF10A, TNFRSF1B, TNS3, TPCN1, TPCN2, TPI1, TPT1, TRAF6, TREM2, TRIM4, TRIP6, TRPV2, TSC1, TSG101, TSPAN14, TST, TTYH2, TTYH3, TYROBP, UAP1L1, UBAC1, UBE2A, UBL3, UBQLN1, UBQLN2, UBR2, USP14, USP4, UTRN, UTS2, VAMP2, VAMP5, VAMP7, VAMP8, VAPA, VASP, VAV1, VAV2, VCAM1, VCAN, VCL, VDAC1, VIM, VMP1, VNN2, VPS28, VPS37B, VPS4A, WASHC2C, WNK1, XPC, XPO6, XRCC5, XRN1, YARS1, YIPF3, YIPF4, YWHAH, YWHAZ, ZDHHC20, ZDHHC5, ZNF185, ZNRF2, ZYX
Column: KONI_A_2300882_SM7883.xlsx-CAF-MDSC_vs_iDC-Unnamed_2
Caption: Supplementary Table 1 Proteome.xlsx  Click here for additional data file

Genes (1069): AAMP, ABCC1, ABCC3, ABCG2, ABR, ACE, ACIN1, ACLY, ACOX1, ACP3, ACSL1, ACTB, ACTBL2, ACTG1, ACTL6A, ACTN1, ACTN4, ADA, ADA2, ADAM10, ADAM15, ADAM17, ADAM8, ADAP1, ADCY7, ADD1, ADD3, ADI1, ADNP, ADRM1, ADSS2, AFDN, AGPAT3, AGTRAP, AHNAK, AHNAK2, AIFM2, AIMP1, AK1, AKAP10, AKAP12, AKAP5, AKR1A1, AKR1B1, AKT1, AKT2, ALDH3B1, ALDOA, ALOX15, ALOX15B, ALOX5, ANKRD13A, ANO10, ANO6, ANPEP, ANTXR2, ANXA1, ANXA13, ANXA3, ANXA4, ANXA7, AP2A1, AP2A2, AP2B1, AP2M1, AP2S1, APBB1IP, APH1B, APLP2, APOB, APOBR, APOC3, APOE, APOL1, APOO, APP, ARAP1, ARAP3, ARF5, ARF6, ARFGAP2, ARFIP2, ARHGAP1, ARHGAP10, ARHGAP17, ARHGEF1, ARID2, ARPC2, ARRB1, ARRDC1, ARSA, ASAP1, ASPH, ASPSCR1, ATP11A, ATP1A1, ATP1B1, ATP1B3, ATP2B1, ATP2B3, ATP2B4, ATP5F1A, ATP5F1B, ATP5PO, ATP6AP2, ATP6V0A1, ATP6V0A2, ATP6V1A, ATP6V1B2, ATP6V1C1, ATP6V1H, ATP7A, ATP9B, ATXN10, B2M, B4GALT1, BAG3, BAIAP2, BASP1, BCAR1, BCL10, BICD2, BLOC1S1, BLVRB, BSG, BST1, BST2, BTK, BTN3A2, BTN3A3, C1QBP, C1QC, C2CD5, C5AR1, C9orf72, CA2, CAD, CALR, CAMK2D, CAP1, CAPN1, CAPN2, CAPNS1, CARD9, CASP3, CAT, CBL, CBLB, CBR3, CCDC124, CCDC88A, CCL22, CCL24, CCRL2, CCT3, CD101, CD109, CD14, CD163, CD180, CD1B, CD1C, CD209, CD274, CD2AP, CD300A, CD300LF, CD33, CD36, CD38, CD4, CD40, CD44, CD47, CD48, CD53, CD58, CD59, CD63, CD68, CD74, CD81, CD82, CD84, CD86, CD9, CD99, CD99L2, CDC42, CDC42BPB, CDC42SE2, CDC50A, CDIPT, CDK13, CDK14, CDK17, CDV3, CES1, CFL1, CFL2, CHD1L, CHI3L1, CHID1, CHIT1, CHP1, CKAP4, CKLF, CLASP2, CLCN3, CLEC10A, CLEC5A, CLIC1, CLIC4, CLN3, CLNS1A, CLTA, CLTB, CLTC, CLU, CMTM6, CNNM3, CNNM4, CNOT1, CNOT12, CNP, COG3, COL1A1, COL2A1, COL6A1, COL6A2, COMT, COPA, COPB1, CORO1A, CORO1B, CPM, CPNE1, CPNE3, CPNE6, CPNE8, CPQ, CR1, CRELD2, CRK, CRLF3, CROCC, CRTAP, CRYL1, CSDE1, CSK, CST3, CSTA, CSTB, CTBS, CTNNA1, CTNNB1, CTNND1, CTSB, CTSC, CTSD, CTSG, CTSH, CTSK, CTSL, CTSO, CTSS, CTSZ, CTTN, CUL4B, CUL5, CYBA, CYBB, CYBRD1, CYTH1, CYTH4, DAB2, DAG1, DAGLB, DAPK1, DAPP1, DBN1, DBNL, DCUN1D3, DDB1, DDX23, DEF6, DENND4C, DGKA, DGKZ, DLG1, DMXL2, DNAJB4, DNAJC1, DNAJC5, DNM2, DOK3, DPP3, DPP4, DPYSL3, DSP, DTNBP1, DYNC1LI1, DYSF, ECM1, EEF2, EFR3A, EHBP1L1, EHD1, EHD4, EIF2A, EIF2B1, EIF5, ELMO1, ELOA, ENAH, ENG, ENO1, ENO2, ENO3, ENPP4, ENTPD1, EPB41, EPB41L1, EPB41L2, EPB41L3, EPN1, EPS15, EPS15L1, EPS8L2, ERAP1, ERBIN, ERLIN2, ESD, ESF1, ESYT1, ETNK1, EWSR1, EXOC1, EXOC2, EXOC4, EXOC6, EXOC7, EXOC8, EZR, F10, F11R, FABP3, FAM120A, FAS, FASN, FAT3, FAU, FCAR, FCER1G, FCGR2A, FCGR2B, FCGR2C, FCGRT, FCHO1, FCHO2, FEN1, FGR, FHL1, FLAD1, FLCN, FLNA, FLNB, FLOT1, FLOT2, FLVCR2, FMNL1, FN1, FNBP1, FPR1, FUCA2, FYN, G3BP1, GAB2, GAPDH, GCA, GCC1, GGH, GLG1, GLIPR1, GNA11, GNA12, GNA13, GNA15, GNAI2, GNAI3, GNAQ, GNAS, GNB1, GNB2, GNB4, GNG10, GNG5, GNL1, GNL3, GOLPH3, GOPC, GOT2, GPC4, GPD1L, GPHN, GPI, GRB2, GRK2, GRK6, GRN, GSK3B, GSN, GSTP1, GYPC, HABP2, HCK, HDAC3, HDGF, HDLBP, HINT1, HLA-A, HLA-B, HLA-C, HLA-DPA1, HLA-DPB1, HLA-DRA, HLA-DRB1, HLA-E, HLA-F, HLA-G, HM13, HMGB1, HMGB2, HMGCS1, HMOX1, HMOX2, HOMER2, HOMER3, HSD17B10, HSD17B7, HSD17B8, HSP90AA1, HSP90B1, HSPA5, HSPA8, HSPB1, HSPD1, HVCN1, HYCC1, ICAM1, ICAM3, IDE, IFI30, IFNGR1, IGF2R, IGFBP2, IGFLR1, IK, IL16, IL18, IL1RAP, IL1RN, IL2RG, ILK, INPP5K, INPPL1, IQGAP1, IRAK1, IRAK4, IRF2BPL, ITCH, ITGA2B, ITGA4, ITGA5, ITGA6, ITGAL, ITGAM, ITGAV, ITGAX, ITGB1, ITGB2, ITGB3, ITGB5, ITGB6, ITGB7, ITM2B, ITPR2, ITPRID2, ITPRIP, ITSN1, JAML, JMJD6, KARS1, KATNB1, KCNAB2, KCNN4, KDSR, KIF13B, KRAS, LAIR1, LAMP1, LAMP2, LAMTOR1, LANCL2, LAT2, LCP1, LGALS1, LGALS3, LGALS3BP, LGALS8, LIG4, LILRA3, LILRB1, LILRB2, LIMA1, LIMS1, LMAN2, LMBRD1, LNPEP, LPL, LPP, LPXN, LRBA, LRP1, LRPAP1, LRRC8A, LRRC8B, LRRC8C, LRRFIP1, LRRK2, LSP1, LSR, LTB4R, LTF, LYN, LYZ, MACF1, MADD, MAGED2, MAGT1, MALT1, MANF, MAP2K1, MAP3K11, MAP4, MAP4K5, MAP7, MARCKS, MARCKSL1, MARK2, MARK3, MBP, MCMBP, MCOLN1, MCTS1, MDH1, MDH2, MECP2, MESD, METAP2, MGAM, MGLL, MGST2, MIB1, MICAL3, MICALL2, MIF, MLKL, MME, MMP14, MMP7, MMP8, MMP9, MOV10, MPHOSPH8, MPO, MRAS, MRC1, MRPL18, MRPL42, MSH6, MSMO1, MSN, MSR1, MTCL2, MTHFD2, MTM1, MTMR1, MTMR3, MYADM, MYD88, MYDGF, MYH9, MYO1B, MYO1C, MYO1G, MYO6, MYOF, NAE1, NAMPT, NAXE, NCK1, NCOA5, NCS1, NCSTN, NDRG1, NECAP1, NECAP2, NECTIN2, NEDD1, NENF, NEU1, NF2, NFAM1, NFX1, NHERF1, NIBAN1, NIBAN2, NISCH, NLN, NMT1, NOTCH2, NPC1L1, NRAS, NRP1, NRP2, NSF, NSFL1C, NUBP1, NUCB1, NUMB, NUP35, NVL, OAS3, OCRL, OGT, ORM1, OSBPL3, OSCAR, P2RX4, P2RX7, P4HB, PAFAH1B2, PAG1, PAK1, PAK1IP1, PAK2, PALLD, PANX1, PARK7, PARP14, PARVB, PARVG, PCDH8, PCYOX1, PDCD10, PDCD1LG2, PDIA6, PDS5A, PECAM1, PGM5, PHB1, PHKA2, PHKB, PHLDA3, PI4KA, PICALM, PIEZO1, PIGU, PIK3AP1, PIK3C2A, PIK3C2G, PIK3CA, PIK3CD, PIK3CG, PIK3R1, PILRA, PIP4K2A, PIP4K2B, PKD2, PKM, PKN1, PKN2, PLAU, PLAUR, PLCD1, PLCG2, PLEC, PLEKHA2, PLEKHO1, PLIN2, PLP2, PLPP3, PLSCR1, PLTP, PLXNA1, PLXNC1, PLXND1, PMPCA, PNN, PODXL, PON2, POP1, POSTN, PPBP, PPFIBP1, PPFIBP2, PPIA, PPIP5K2, PPP1CA, PPP1R9B, PPP3CA, PPP3CB, PPP3R1, PPP4C, PPP6R3, PPT1, PRCP, PRDX1, PRDX4, PRDX5, PRDX6, PREX1, PRKACA, PRKACB, PRKAG2, PRKAR1A, PRKAR2A, PRKAR2B, PRKCA, PRKCB, PRKCD, PRMT1, PRNP, PSAP, PSD4, PSEN1, PSEN2, PSMA4, PTEN, PTGDS, PTK2B, PTP4A2, PTPN12, PTPN2, PTPRA, PTPRC, PTPRE, PTPRJ, PTPRO, PTX3, PVR, PXK, PXN, PYGL, QSOX1, RAB11A, RAB11FIP1, RAB11FIP4, RAB13, RAB14, RAB18, RAB22A, RAB23, RAB28, RAB29, RAB33A, RAB35, RAB38, RAB3A, RAB3D, RAB3GAP2, RAB43, RAB44, RAB4B, RAB5A, RAB5B, RAB5C, RAB6A, RAB8A, RAB8B, RAB9A, RABEPK, RAC2, RAF1, RALA, RALGAPA2, RAP1A, RAP1B, RAP2A, RAP2C, RAPH1, RASGRF1, RASGRP2, RBMX, RBP4, RBSN, RDX, REPS1, RETN, RFTN1, RGS10, RGS14, RGS19, RHBDF2, RHEB, RHOA, RHOC, RHOF, RHOG, RHOQ, RHOT1, RHOT2, RIC8A, RILPL1, RIPK3, RNASE3, RNASET2, RNPEP, ROCK1, ROCK2, RP2, RPSA, RRAD, RRAS, RRP8, RTN3, RTN4, S100A11, S100A13, S100A4, S100A8, S100A9, S1PR2, SAMHD1, SCARB1, SCARF1, SCFD1, SCRIB, SDC2, SDCBP, SDF2, SDF4, SELENOK, SELENOS, SELPLG, SEMA7A, SEPHS1, SERBP1, SERINC1, SERPINA1, SERPINA3, SERPINB1, SERPINB10, SERPINB2, SERPINB6, SERPINB8, SERPINB9, SERPING1, SERPINH1, SFN, SH2B2, SH3BGRL, SH3GL1, SH3KBP1, SHC1, SIAE, SIGLEC1, SIGLEC10, SIL1, SIPA1, SIRPA, SIRPB1, SIRT2, SKAP2, SLC11A1, SLC12A6, SLC12A7, SLC12A9, SLC16A1, SLC16A10, SLC16A3, SLC17A5, SLC1A3, SLC1A4, SLC1A5, SLC20A1, SLC20A2, SLC26A11, SLC26A6, SLC27A1, SLC27A4, SLC28A3, SLC29A1, SLC2A5, SLC2A6, SLC30A1, SLC31A1, SLC36A1, SLC38A2, SLC3A2, SLC44A1, SLC44A2, SLC4A1AP, SLC4A2, SLC4A7, SLC5A3, SLC67A1, SLC6A12, SLC6A6, SLC7A5, SLC7A7, SLC7A8, SLC8A1, SLC9A1, SLC9A6, SLCO2B1, SLMAP, SMAD2, SMAP1, SMARCA4, SNAP23, SNAP29, SNCA, SNF8, SNTB1, SNX4, SNX9, SOD1, SORBS1, SORD, SORL1, SORT1, SP3, SPARC, SPART, SPG11, SPINT1, SPIRE1, SPN, SPP1, SPTBN1, SRA1, SRC, SRGAP2, SRP72, SRPK1, ST14, STAG2, STAMBP, STAT2, STAT3, STAU1, STIM1, STIM2, STING1, STK10, STOM, STRAP, STRN3, STUB1, STX11, STX2, STX3, STX4, STX6, STX7, STXBP1, STXBP2, STXBP3, SUCLG1, SUCLG2, SVIL, SWAP70, SYK, SYMPK, TAB2, TACSTD2, TAOK3, TAPBPL, TAX1BP3, TBC1D10A, TBC1D10B, TBC1D10C, TCIRG1, TES, TF, TFRC, TGFB1, TGFBI, TGFBR1, TGOLN2, THBS1, THBS4, THEM4, TIMP2, TIMP3, TJAP1, TJP2, TLE3, TLN1, TLN2, TLR2, TMED1, TMED10, TNFAIP2, TNFRSF10A, TNFRSF1B, TNS3, TPCN1, TPCN2, TPI1, TPT1, TRAF6, TREM2, TRIM4, TRIP6, TRPV2, TSC1, TSG101, TSPAN14, TST, TTYH2, TTYH3, TYROBP, UAP1L1, UBAC1, UBE2A, UBL3, UBQLN1, UBQLN2, UBR2, USP14, USP4, UTRN, UTS2, VAMP2, VAMP5, VAMP7, VAMP8, VAPA, VASP, VAV1, VAV2, VAV3, VCL, VDAC1, VIM, VMP1, VNN2, VPS28, VPS37B, VPS4A, WASHC2C, WNK1, XPC, XPO6, XRCC5, XRN1, YARS1, YIPF3, YIPF4, YWHAH, YWHAZ, ZDHHC20, ZDHHC5, ZNF185, ZNRF2, ZYX
Column: KONI_A_2300882_SM7883.xlsx-CAF-MDSC_vs_M1-Unnamed_2
Caption: Supplementary Table 1 Proteome.xlsx  Click here for additional data file

Paper: PMC10773711 (part 1 of 2)
